Gene lists read by software from the paper's tables and supplementary files (Rummagene). Names were converted to human gene symbols, whatever the organism studied; row order is not kept.

Genes (941): EFCAB5 DKKL1 CCDC102B TMEM135 NUDT7 SHANK2 ARHGEF11 SLC30A4 CLXN XRRA1 DOK5 ARVCF IFT74 LUC7L2 NYAP2 SGCZ ME2 CLSTN2 RPRD2 NFAM1 SPICE1 CYYR1 ZNF846 JARID2 PHLDB2 ST3GAL3 ARHGAP24 CMTM4 WDR55 POC1A DNM3 DNAH5 ABCG1 TDRD7 PBRM1 ITPKB GRM8 ICMT LMF2 CELA1 NAV1 TRAF3 SGK1 PLEKHA4 OXR1 PTCHD1 PDLIM5 CLIP1 MTMR2 CDH6 PTGER3 CSNK1G1 RPL11 CDKL1 MMS19 PPFIA2 DYNC1LI2 ANKS1B ITIH5 DEUP1 BRSK2 BRD4 PPP1R16B NEDD9 CSPP1 RAB9A FGF12 DAB1 FAM114A2 ERG SRSF3 HS3ST3B1 MICAL3 TRIM7 SYN3 CATSPER2 BTBD9 PDZRN4 YDJC MSI2 MGAT5 MBNL2 MTRR GINM1 NLRP1 NPC1 OR2A12 ATE1 ZC3H12C GPC5 CDH26 MBOAT1 SMCO2 ODF2L PRTG GML RHOA ZFP90 FLACC1 RABEP1 ZSWIM5 ZCCHC24 SLC22A4 LARGE1 RPAP3 CERK TRMT9B RDX ADCY1 MKKS KDM1A SLAMF1 NHS DMD RFX8 SYTL5 AGO1 ZNF112 IMMP2L DENND5B DROSHA PRSS1 KDSR RORC TULP2 NWD2 SEC16A TNR EEIG1 SLC22A23 SPATA4 UACA NCOA2 KCNB2 MGA ZFAT RAI14 LRP1B ZFR2 GABPB1 FRAS1 ANKRD17 DNA2 SGK3 ST6GALNAC3 RNGTT ADSS1 ITGBL1 HOOK3 DNAH3 DCAF10 PACC1 KIF13A GABRG3 CNTNAP2 NALCN DPF2 FANCA COMT CAP2 GAPVD1 RAE1 PIN4 TEF ULK4 TOP3B HACE1 MUSK KLF12 ATP8B4 MRTFA GRM4 EPB41L1 LRMDA F13A1 ELFN2 P3H2 ABCB5 SCRIB RER1 NDUFAF2 PLA2G15 CACNA1I CABIN1 AGBL4 SASH1 MLLT3 PLK1 DENND1B EMSY ANKHD1 CELSR1 VANGL2 PLEKHM3 ENTHD1 SMC1B LYNX1 EXOC6B MTBP RNF169 ARHGAP15 SULT6B1 INO80 APOBEC3G KCNIP1 ZNF322 BSPH1 NELFB CEP63 WDFY4 ZC3HAV1 AKT1S1 SLC9A3 GALNT18 GRM7 NADK2 TAFA5 SORD SCAPER SLC6A15 PDIA3 PTPRD PTPRN2 C5orf34 NEK7 PTPN13 LOXHD1 KCNQ5 ERO1A RYR2 RBM33 REEP1 PPP2R2C ABCB1 DENND6B DSCAML1 FAM227B TRAPPC2 KHDRBS2 LUZP1 CCDC57 TPM1 PPP6R2 PLXDC1 CTNNA3 PTEN RTTN SPAG17 STXBP5L DCLK3 SDK2 TERT DYSF POFUT3 PEBP4 LFNG SUPT3H CHST11 FHAD1 DMXL2 MCF2L2 CSMD3 TNIK PGBD1 SLC2A5 GLDN ARK2C EPB41 NES PRDM9 MAFA MINDY3 OPRD1 TAF1B TRIM77 SAP30L CHCHD3 SDK1 SORCS3 GBA3 ANKRD6 STK17A TRIB2 ARL15 TMEM63A RANBP6 ASAP1 LIMA1 KRABD5 PEAK3 MEOX2 FRS2 RUNX1 CFAP52 MAP3K7CL NFIA FAM193B ADORA3 TTC27 LAPTM4B LY75 NAALADL2 TRIM2 PNPLA8 ZMAT4 PZP KCNQ4 DTNBP1 PLPP4 NTNG1 PDE6A SHANK3 ARSD ZNF407 CPS1 NALF1 LPAR1 ASTN1 BRAT1 ADGRL2 SLC18A2 MECOM CEP164 MED15 CLIC5 ADCY9 FAM171B CSTPP1 ANKDD1A FHOD3 MRO NDUFA10 CA14 SLC44A5 ASH1L LGR5 CARD11 MRGPRF RASGRP1 MYO5C EGFLAM NCF4 C2orf42 MAP2 EPS15L1 TARBP1 ASPH CLPTM1L SLC12A7 MEGF11 BACH1 JPH1 SPINK13 USP45 TGS1 TFAP2A FOXO3 TACR3 SLC10A7 ERLIN1 GRIP1 SEZ6L ERC1 KDELR3 TRIM31 MAK CYTH1 NEGR1 ELL RYR1 FAM81A TRAPPC9 CDC42BPB PDZD9 GRAMD4 RALGAPA2 CTSB SLC38A9 ABCB4 NR5A2 FDFT1 CLINT1 RANBP9 PID1 NAPA TBC1D1 SHBG SERPINB5 MIOX PRUNE2 RMND5B KCMF1 PIR WASF2 GRM1 SLC27A2 AKAP13 ZFHX4 CLN8 MKNK1 CSMD1 ERC2 ELOVL2 ADGRL3 HLA-G GMDS MYO16 DCAF13 C6orf89 TNNI3K NOX3 TRPA1 TENT5C DPPA5 PI4KA GHR NDST4 TPPP LY86 USH2A OR8J1 SFI1 RIMS2 SLC35F3 LAMP3 HACL1 CCDC60 ADK CTDSPL2 ATP2A2 APBA2 SLCO1B1 BNC2 ZNF451 EIF3L FSTL5 RAB1A NAV3 NSD3 PHACTR1 RNF182 CREB5 TSPAN9 ZDHHC11 AP5Z1 IQGAP1 SPAG16 ARHGEF6 TMCO4 ALG5 FBXL7 MAST1 MTR MACROH2A2 SH3GL1 TNFRSF1B RASGEF1C CREBRF RANBP17 FOXP2 PTPRR PTPRM SMYD3 CTNNA2 ADAMTS19 GCNT2 WLS ANKRD28 SPECC1L SLC28A1 SHFL SNED1 ABCC4 CYP19A1 CDYL ANKRD44 MFAP1 ALDH1A2 SGMS1 CCR3 TRIOBP CACNG2 PDE4D DNAJB4 GOLPH3L ZMAT5 CNTN4 THADA DNAH9 RBFOX2 SLC30A7 HTR1E SLAMF6 DDX43 TP53 PDZD2 KCNIP4 NUP153 DEFB112 KNTC1 FMN1 EPHA7 GPRC5D KLHL22 ATP6V1E1 TRMT13 ARFGEF2 PARVB NCAM2 PSMB7 FCGBP RRAGD CCDC63 EYS DRICH1 ZBTB20 AVEN SEMA5A INSR CCAR2 CYFIP1 RNF2 ELAVL2 ST8SIA5 LVRN GRK3 TMEM184B GLCCI1 AGAP1 C6orf52 PIK3R4 MAST2 WDPCP CELSR2 RPS6KB1 RFTN2 PLPP1 TMEM132C HECW1 TEX14 TMEM267 MMP16 NUBPL DCDC2 UIMC1 MTAP STAG1 ACVR2A SULT4A1 SDHAF4 CPPED1 PTPRT KIRREL1 HIPK2 AKT3 DIAPH2 BCL2 STK32B RORA FLNB PREX2 TMCO5A TENM2 REPS1 RSPH14 RYR3 ACER2 DOK6 CPA6 PDE4DIP PIK3R6 RWDD2A ORC5 GLMP RPS6KA2 ANXA2 BSPRY GLI3 ZNRF2 MTUS2 MACROD2 BCKDHB TXNRD2 ARHGAP44 TM7SF3 DCAF1 RERE RALB RAD54L2 DCT SERPINA11 S100A13 RNFT1 PI4KB FHIT FYB2 VMP1 IRF8 ATP8A2 SLC35D4 ETV1 WDR82 TAF11 DAB2IP SFXN1 TOX3 CDKN2A FRY PAPOLA OR8U8 PLCB1 TBC1D17 ERCC8 ST6GALNAC4 ZNF426 DOCK4 TBC1D19 PRODH HECA ACOT13 MTREX FGF18 WDR7 C1QTNF6 WWOX AIFM3 PLXNB2 GOLGA4 SPRED2 JADE1 SCFD2 TIGIT LMBRD1 SBNO2 IL33 AFDN RRM2 ZFPM2 DRC11 FPGS RICTOR NFIX B3GAT2 GLOD4 ZBTB35 SPPL2A SPN CLTRN MPST FRMD5 ST13 COL15A1 CRYZL1 ROBO2 CCSER1 DPT CEP89 TNFSF11 GLP2R CDH9 NKAIN3 SETBP1 EDN1 LDB2 CALN1 SCHIP1 CDH22 ST18 B3GLCT NCOR1 NUP210L RUBCN SLC20A2 ADGRB3 ETS1 CFAP70 CACNA1B MYBPHL APC TRMU ANKRD13C PTPRC SEMA4A KIAA0319 PLCB4 DGKB PACRG TENT2 CHD7 LRFN5 TRAPPC8 HMGXB4 NPAS2 FUT9 RBM41 ASCL1 PRMT8 FOCAD KLHDC10 TRIM23 TMEM132D SLIT3 SCD5 TKTL1 SNRNP70 AKAP1 CENPF GPR39 BRD2 SPEF2 TNFRSF13C SEPTIN3 UBE2U RAB14 SVEP1 FXR2 DLC1 MACROH2A1 CRB1 RTF1 PPCDC POLM RAD51B DOP1A ATAD1 CDH12 SERPINB8 CAPSL EPHA6 BIN2 C8orf34 TMTC2 NXPH1 SLC4A5 IL17RA RIT2 YAF2 DYNAP DUOX2 CDH2 CPNE5 CCBE1 DENND2C SHOC2 CDH4 DDR2 C2CD3 UBAC2 BMP1 UNC13C GRIN2B DDR1 TMEM231 MSRB3 PACS1 GPC6 TRPM1 HNRNPLL SH2D3C PRKN CDS2 PRPF40B CTIF PGBD5 CCDC149 DNAH10 ZMYND8 AFF4 KCNC2 MAPK4 VPS13B CTNNB1 OVOL1 RADIL STAU2 EMILIN2 GFOD1 SVOPL TMEM214 MSH4 AHCYL2 PCDH15 PLEKHB2 CCDC171 WDR64 POU6F2 IQCE MAPK10 PTK2 VAT1L BPHL SLC35E3 DNAJC27 BLTP3A MOB2 SIRPB1 NUMA1 GNA12 LYPLA1 NAV2 SLC44A1 LIFR TTC13 GRIK2 KCNB1 ZCCHC9 MAN1A1 CDH18 TNFRSF14 SLC4A4 NUP62CL BACH2 DAAM1 WRNIP1 AARS1 TBX1 DRC8 TBC1D22A PLA2G6 KIF26B MAPKAPK2 SLC1A3 GALNTL6 CTNND2 PRDM2 CRYL1 PGM3 ZC3H13 MAPRE3 ZBED4 ECHDC2 KATNAL2 BHLHE40 SYCE3 IL1RAPL2 UBR2 EXOC2 DPP9 EIF2S1 ATXN1 ANKFN1 LRTM2 CHST9 PALLD EFR3B KCNMA1 BCL2L13 TRERF1 PIK3C3 IFNLR1 RNF220 FAM76B SLC41A3 NEK6 NAALAD2 STAU1 USP43 RAB3IP KLF9 FBXO15 ROCK1 ECT2L SYT1 NCR2 TPST1 RBFOX1 FCGR3B CACNA1E ATF6B MAD1L1 TANGO6 PRR5 BID DHRS7C KDM4C RBM6 RNF121 TMEM184A ABR BRIP1 MEP1A TIPE3 CDK5RAP2 WRN XPNPEP3 ITFG1 CEP55 SPG21 DENND4C MPPED2 CD2AP HSD3B1 ENG OCA2 GRIP2 YTHDF1 VIPR2 C6orf132 TPRG1 ADGRV1 ARID2 TP53BP1 NRG1 NOL4L SIDT1 DRAXIN SAXO1 ZDHHC15 PEX5L SPOCK1 TENM4 SGCD CLSTN1 SFT2D2 GSG1 UBAP2L MAGI2 SGSM3 SLCO4C1 KHDC1 SCAF11 ABCA13 SPOCK3 DSP STIM1 LPA MGMT HACD3 CELF2 NUDT14 MITF NELL1 WIPF3 SLC39A11 LRRC27 FAM13A ADAMTS12 HERC2 ADCY2 MDC1 GBF1
Column: NIHMS362881-supplement-3.xlsx-TABLE_S8-Unnamed_1
Caption: the genomes of twenty-five metastatic melanomas and peripheral blood obtained from the same patients (**Supplementary Table S1**)

Genes (869): ANKRD17 SLC38A9 EXOC2 MOCOS MITF CALN1 CLTRN GATA4 RASGRP1 NUDT7 OVOL1 LRRC32 HS3ST3B1 DRC11 REEP1 CTNNB1 ST6GALNAC4 INTS1 MEP1A AP5Z1 IL33 POC1A TBC1D19 TBL1XR1 RFX8 KCNIP1 FRY EXOC6B SLC35E3 FAM76B PTPRN2 GLP2R AKT1S1 NSD3 MTREX MTMR2 SORCS3 HDGFL1 IQGAP1 RPAP3 GYPC ADSS1 ARFGEF2 PZP RIOK1 EXOSC6 IFNLR1 MDC1 SNTB1 FASLG FBXL18 SLC4A4 PTEN ZNRF3 ZNF438 TRIM7 ZFPM2 WWOX THADA RNF2 TMCO4 RSPH14 ZC3H12C GDAP1 LY86 TOP3B GPR39 PHACTR1 C8orf34 DTNBP1 TRAPPC8 CDH26 RNF182 FCGBP CDYL VPREB1 RAB9A BSPH1 STK32B COMT NCF4 NDST4 SGCZ PI4KB INO80 ECI2 NAALAD2 TNFRSF14 DNM3 DNAH3 AVEN MMP16 LYNX1 GDNF ANKFN1 FHAD1 SRSF3 SAXO1 ING2 DYSF NADK2 HSPB3 RAB1A BRIP1 WASF2 SPON2 LRFN5 GPC6 FAM193B VIPR2 CAPSL CXCL12 SGK3 CCDC190 FOXQ1 XRRA1 PI4KA ADGRV1 MRGPRF HERC2 PPCDC NXPH1 GSG1 TMEM132C TNFSF11 MBNL2 PLXDC1 TTC27 FPGS CDH18 UBAP2L FBXO15 BCL9 MEOX2 EMSY SCHIP1 CFAP52 GBA3 OR8U8 TGS1 IL13 CCDC149 SDK1 ZMYND8 LVRN WDFY4 FHIT PLA2G6 OR8K1 MKKS RBFOX1 HAO2 CDH9 WIPF3 PXDC1 CEP89 EFCAB5 PID1 EPB41L1 SUPT3H FLACC1 HLA-DMA SLC18A2 SLAMF1 FGF10 SBNO2 TRIB2 CTNND2 ASB3 SLC35B3 OXR1 ZDHHC11 CARD11 CTNNA3 CDH12 RPS6KB1 HACE1 RTN4R TRMT9B BTBD9 GALNT18 CDKN2A PLEKHA4 PKDCC PKP1 SMOC2 ACOT13 RANBP3L DEPDC1 PSMB7 ROBO2 B3GLCT AIFM3 KLHL22 ARHGAP15 C5orf22 XKR3 SPRED2 TNNI3K RNGTT MECOM ATOH1 CRB1 RORC ZMAT5 ZCCHC24 PCDH15 NCAM2 EPS15L1 TAFA5 HACL1 NFIA BMP1 DDR2 CPA6 PTPN13 UQCRH CLIP1 MSI2 CEP72 WDR7 PGBD5 CREB5 OR2A25 MAST2 FRAS1 PGPEP1 IBTK BCL2 ASCL1 FYB2 SNRNP70 SLC1A3 ODF2L OR11H12 KDR MKNK1 GINM1 KRABD5 CCDC57 ERC2 RPS6KA2 CACNA1B BACH2 CLIC5 CEP63 CDH6 GOLGA4 RUSC1 MSRB3 RYR3 SPINK13 PDIA3 SMAD2 GOLPH3L ALG5 NCOR1 ASTN1 TNFSF18 FOCAD WDR55 NKD2 GLI3 PHLDB2 ST8SIA5 TAF1B EGFLAM IL17RA CLN8 CCDC63 SLC10A7 NUBPL AKAP13 C2CD3 MICAL3 SLCO4C1 LAMP3 DNTTIP2 NES TRIM23 GNA12 UBR1 DHRS7C WRN SERPINB5 EPHA6 KCNN2 PATZ1 ACVR2A ZNRF2 MBL2 STAG1 CHST9 BNC2 CNTN1 SIDT1 CFAP70 OCA2 PTPRC NAPA ERLIN1 STK17A MGMT CDK5RAP2 SPEF2 ARL15 CAP2 PTPRT UBL4B FAM171B SPAG9 DMD SLC22A4 YTHDF1 NCR2 TLR4 SDHAF4 ASH1L DDR1 ATXN1 CELA1 ZBTB35 GCNT2 C1QTNF6 EPHA7 ZFHX4 FGF18 SLC35D4 SGK1 FLNB PRUNE2 KDM4C RPRD2 VMP1 NAV3 CRYZL1 POU6F2 ZBTB20 YDJC ASCC3 BPHL BCL2L10 ERG DPF2 PPP2R2C ANKRD44 NAALADL2 ZFP90 ARHGAP24 TANGO6 GPR85 FAM114A2 MYBPHL OPRM1 BLTP3A LHX2 SPOCK1 ETV1 ZC3HAV1 DRC8 CA14 TPCN2 RORA EFR3B WDPCP B3GAT2 CD2AP KCNIP4 ST3GAL3 CYTH1 RAI14 DOK6 PTPRD ERO1A TMEM63A FSCB TRERF1 RBM41 LIFR GRM7 KCNB1 PRDM9 EIF2S1 SCFD2 REPS1 SPAG16 SLCO1B1 VANGL2 MYO5C TENT2 ANKS1B NCOA2 NFIX RBFOX2 MAPKAPK2 SLC41A3 DAB1 CYFIP1 PTPRR ARID2 ICMT DEUP1 TRPM1 SIRPB1 LFNG MTR NOL4L RAD51B MLANA CDH22 ZSWIM5 ECHDC2 SULT6B1 ADGRL3 ATP8B4 GRIN2B PABPC1 AHCYL2 ADAMTS12 CHRAC1 TMEM135 ATAD1 TMPRSS15 KLF12 PPFIA2 AGBL4 PLEKHB2 ARHGEF37 MAFA CMTM4 CSMD1 IFT74 ASPH ZC3H15 PPP1R16B PDZD2 ORC5 FOXD3 IQCE ADK CTDSPL2 UNC5CL HNRNPLL RRM2 GFOD1 BID SPPL2A BCKDHB TRAF3 SPICE1 PDZRN4 PRPF40B ARAP2 CPPED1 SLC28A2 PLEKHM3 FCGR3B MCF2L2 COX7C YAF2 TAFA2 TPM1 MUSK FA2H DMRTA1 RALGAPA2 ANKRD6 UBAC2 SLAMF6 KHDRBS2 STAU2 RICTOR F13A1 RUBCN SPAG17 FOXO3 LRMDA TDRD7 ERCC8 SEZ6L MAGI2 PACC1 CSTPP1 CFAP74 TRIM77 CNTN4 DENND5B TACR3 CLDN20 MRTFA PTPRM GLOD4 JARID2 ANXA2 LMBRD1 DCAF1 CIDEA DOK5 SPOCK3 CDH10 PRODH ITFG1 USH2A EEIG1 WRNIP1 DENND4C SMCO2 IL1RAPL1 STXBP5L MTAP FRMD5 MTRR SMYD3 KCTD12 NUP210L ABCG1 HTR1E MTUS2 FUT9 BSPRY PRKN ARK2C SLC35F3 EYS HECA RNFT1 IFT56 FAM50B CPS1 RADIL ARHGAP44 PLCB1 DCAF13 TRIM31 COL15A1 SGCD ROCK1 ZBBX MAST1 MEGF11 IGFBP7 IQCF6 SH2D3C VAT1L ITIH5 CDKL1 IMMP2L RHOA ZNF322 C2orf42 PRDM2 CLSTN1 RBM33 CCDC171 NTNG1 XCR1 BNIP5 RABEP1 FRS2 CCSER1 HSD3B1 EPB41 GPC5 ADGRB3 RERE PEX5L HTR1B KCMF1 MRPL21 KIF26B PDE4D KCNMA1 SLC9A3 KIRREL1 ZMAT4 DNAH10 N4BP3 SPATA4 KDM1A ATP8A2 BRSK2 JADE1 FSTL5 NEK6 ABCB4 ADCY2 PLA2G15 S100A8 SEC16A KCNQ4 MAD1L1 TERT RYR2 MOB2 MLLT3 CELSR1 TNIK NHS SLC27A2 ASAP1 IGFBP3 DSP RIMS2 SPHKAP DNAH9 RGS2 DNAH5 ETS1 FAM13A MMS19 NUP153 SERPINB1 LYPLA1 MED15 ACER2 ANKRD13C OPRD1 UBR2 LAPTM4B LY75 PIN4 PLK1 CLPTM1L SLC6A15 OR6M1 CRYL1 TSPAN9 HECW1 TEX14 ST6GALNAC3 DHX15 ME2 CASTOR1 EDN1 SLC28A1 TNR ABCC4 NUMA1 TBX18 ECT2L UBE2U SAMD8 SDK2 CTIF LDB2 HNRNPD CAST ALDH1A2 XPNPEP3 WLS GLMP MTBP C6orf52 SMC1B NEDD9 SLC6A19 DNA2 MCHR1 NKAIN3 NDUFA10 KIAA0319 SFI1 RPE65 ABCB5 GALNTL6 FOXP2 TRIOBP PLPPR4 DMXL2 BCAS2 MACROD2 LRRIQ3 CLXN ATE1 SEMA4A CENPF MICALL2 ERC1 LRP1B MRPL54 RDX RBM6 MYLK4 ARHGEF11 RASGEF1B AGO1 RNF121 MRPL36 TARBP1 RYR1 GPRC5D APC STIM1 SCAF11 INSR PPDPFL TMTC2 PRMT8 FGF19 MAPRE3 PIR DPT RGS18 CEP164 CABIN1 NAV2 POLM SERP2 MINDY3 CLINT1 USP45 ST18 NELL1 SVEP1 ABCA13 SLC22A23 KLF9 SLC2A5 SFT2D2 ELAVL2 CTHRC1 DYNLT3 SEMA5A FDFT1 ADAMTS16 MAP2 ELOVL2 PGBD1 MGA TAF11 ZNF451 ITGBL1 DLC1 CD109 TPST1 EMILIN2 RNF220 SH3GL1 LPA EIF3L DOCK4 FMN1 CECR2 TRIM2 TFAP2A KLHDC10 IRF8 MACROH2A2 MGAT5 MZT1 ADGRL2 PTGER3 PLCB4 CSPP1 NEGR1 TENT5A DIAPH2 CCAR2 PREX2 SHOC2 GRM4 DCAF10 SFXN1 CCBE1 NYAP2 LARGE1 RAB3IP GRIP2 GABRG3 SLC44A5 PIK3R4 SLC20A2 PLPP1 LIMA1 NALCN DGKB TRAPPC9 PELO SGMS1 SHANK2 SCD5 SLC30A7 ADORA3 CSMD3 SLC12A7 ANXA2R ITPKB SPECC1L FGF12 FBXL7 COP1 SLC44A1 PLPP4 SPN MFAP1 TENM4 CHCHD3 BRD2 GRM8 TMEM184A GRAMD4 TTC13 SVOPL CDS2 DENND1B KRTDAP ENTHD1 PALLD POFUT3 GABPB1 SYT4 OR10C1 TMEM132D NRIP1 DCLK3 ADCY1 ANKHD1 PGM2 CACNA1I PCDH7 ZCCHC9 RASGEF1C DPPA5 GMDS SPRY2 CPNE5 UNC93A TKTL1 DROSHA ABR BTC DOP1A CNTNAP2 ST13 KHDC1 NRG1 ADAMTS19 TP53BP1 ICE1 SYN3 ARHGEF6 NPAS2 PDE4DIP CHD7 MPPED2 ELFN2 HACD3 CHST11 IL1RAPL2 BRAT1 SETBP1 AGAP1 CDH2 PIK3R6 HIPK2 BIN2 IRX1 C6orf89 ARVCF RPL11 DRAXIN MAPK10 CTNNA2 MACROH2A1 TM7SF3 CLSTN2 RALB DNAJC27 CEP55
Column: NIHMS362881-supplement-3.xlsx-TABLE_S8-Unnamed_13
Caption: the genomes of twenty-five metastatic melanomas and peripheral blood obtained from the same patients (**Supplementary Table S1**)

Genes (857): APBA2 LINGO2 TUSC1 CCR3 ST8SIA5 PPCDC CHCHD3 TULP2 AFF4 GRIP2 GABRG3 NAALADL2 B4GALNT2 SLAMF1 ROCK1 ATP6V1E1 PHF19 C8orf34 KIF26B KCNQ5 USH2A ZFR2 HLA-DQA2 ABCG1 BID FHIT KIF4B SPOCK3 TRMT13 LOXHD1 ZC3H13 ZNF407 ELAVL2 CFAP70 SNED1 RPL11 FBXL7 ZBTB18 THADA TMEM267 KCNQ4 RER1 HS3ST3B1 SPINK9 SPATA4 RIT2 RAD51B PLPP4 ABCB1 RHOQ CCDC102B PDE4D CDH4 MTREX ERG PTPRT OXR1 PCDH15 NFIX GDAP2 SMCO2 GDAP1 ARHGEF11 NLRP1 KLF12 WDR64 PI4KB SHFL KATNAL2 MTAP TMCO5A ASAP1 MAST2 SORCS3 SIRPB1 PSMB7 FANCA GRK3 ASCL1 KDSR KIAA0319 LIFR MITF GLI3 MAP2K4 SEZ6L ANKDD1A ANKFN1 NAPA FRMD5 TMEM132D NMUR2 KDM1A NALF1 NDUFAF2 FGF12 TRIM2 HACE1 KLHL22 PEBP4 KCNMA1 RNF169 MAD1L1 TEX14 MGMT CSTPP1 MRO THAP12 MAPK4 DHRS7C MRGPRF IQGAP1 RMND5B EIF3L HSD3B1 GBA3 SOCS6 HECW1 ALDH1B1 JARID2 ZFR PARVB TRIM77 BRD4 NWD2 CRISPLD1 RBM6 FGF18 GRIN2B ETV1 GRIK2 MAPK10 MYO5C GRAMD4 SLC28A1 TNFSF11 TENT5C RAB1A PRDM2 SLC39A11 RTF1 DOK5 CARD11 DMRTA1 VIPR2 ETV7 EXOC6B ARHGAP15 AKT3 DMD CNTLN SMC1B STK17A C5orf34 WDPCP PIK3C3 MYO16 DRC11 TERF1 CYP19A1 RIMS1 HNRNPLL C6orf89 KLHL8 ITFG1 STAU2 RALGAPA2 YTHDF1 LPAR1 CERK LRATD2 TMTC2 SLC1A3 ATAD1 LY86 NUP210L STIM2 RDX SAMD8 DENND6B IRAK1BP1 TIGIT MAN1A1 PREP CTNNA2 IRF8 CREB5 PKIA LIMA1 NCAM2 XRRA1 IMMP2L IGSF11 ZNF451 RRM2 IFT74 ADAMTS12 SHANK2 ST18 COPS2 CTSB FXR2 LAMP3 ULK4 RRAGD FAM110B GML ODF2L GRM8 PLA2G6 PTCHD1 PLCB4 SLC29A2 ROBO2 GRM1 LRRC27 CACNA1E INO80C WWOX MEX3C MIOX ALG5 MAP3K7CL HSPB3 OCA2 USP43 FHAD1 AARS1 SPANXD LUC7L2 DIAPH2 MAD2L1 KRABD5 OVOL1 WDR7 CTNND1 ANGPT1 TFAP2A AFDN QDPR ANXA2 MINDY3 ATP6V1G3 KCNIP1 NELL1 PRUNE2 CDK5RAP2 SYT4 TRIM69 FLNB KIRREL1 MPPED2 CCND1 ZCCHC9 SH3GL1 SYCE3 C6orf132 SLCO1B1 TPRG1 NELFB FYB2 NR5A2 GHR PDZD2 RSF1 CLN8 RUNX1 SORD GPR39 CDH12 YIPF5 VPS13B LARGE1 SLIT3 SFI1 SERPINB8 USP45 RAD54L2 PLA2G15 ANKRD28 EGFLAM CTNND2 SHOC2 HMOX1 RALB FUT9 SLC35E3 ATP8A2 ZMAT4 SASH1 SPAG16 COMT FOXP2 PBRM1 SMAD2 GGCT FHOD3 CDH6 SERPINB2 SPEF2 MACROH2A2 ARL15 ANXA2R ZNF618 SLC38A9 ASTN1 ORC5 SYTL5 QPCT CLTRN GLCCI1 PTPRN2 NAV1 DNAH9 ATP8B4 MKKS MAF MAGI2 ARK2C PGBD5 RAI14 FCGR3B TNFRSF14 SYN3 LZIC MICAL3 TAFA5 NCOR1 DRC8 ZSWIM2 GALNT18 NUMA1 MPPED1 TSPAN9 TPPP CATSPER2 RANBP6 TMEM214 CEP89 RNF182 CDH19 RORA C8orf48 GPR101 TRMU POFUT3 RBFOX1 DCAF5 MTBP TIPE3 SGMS1 HOOK3 DAAM1 WDFY4 AGBL4 APC ERLIN1 CDH10 MTUS2 NUP62CL KCTD16 ERC2 TMEM184A TPST1 CELSR2 MAP2 LUZP1 ZDHHC15 RASGRP1 TNNI3K MPST OR2A12 DCT PTPRM PLXNB2 SLC35D4 TPM1 RBM24 EPHA7 BACH2 GCNT3 DCDC2 NFAM1 CELF2 CLINT1 CCBE1 DAB1 TNFRSF8 LVRN ZBTB20 CHST11 SVEP1 PTK2 NUDT14 THY1 MGAT5 HTR1E S100A13 CRB1 IRX1 KHDC1 RPRD2 SGCZ NDST4 MDC1 DSCAML1 BDNF MEP1A HERC2 TNR GINM1 GLOD4 CACNA1I SCHIP1 PDGFRA ELL MSH4 PLXDC1 SAXO1 MEGF11 FAM171B NSD3 FRY HNF4G GALNTL6 CALN1 CCDC149 DGKB ATP2A2 ITGBL1 RYR1 CENPF SCFD2 GLMP CTNNA3 SLC22A4 CELA1 EPB41L1 HACD3 KCMF1 CAAP1 ANKS1B DDR2 MACROD2 PTPRD POU6F2 TENM4 ASH1L SIPA1L2 DSEL TRAPPC9 ZBTB35 CACNA1B ECHDC2 GOLGA4 SLC27A2 NAV3 SPRED2 SCRIB PACS1 TBC1D22A RERE PPFIA2 SPINK7 ADK CPA6 MMS22L RFX7 SFT2D2 EYS RANBP3L DAG1 AKAP13 PPP2R2C MAK REEP1 FOXP4 TRERF1 ADCY2 PDLIM5 LAPTM4B SCAPER SGK3 SCD5 TRPM1 DACT2 RASGEF1C SGSM3 KNTC1 TTC27 TMEM184B NEK7 TBC1D1 ZMYND8 BACH1 PDZD9 BTBD9 TRAPPC8 FAM227B ENTHD1 NUBPL C2CD3 CHST9 HDGFL1 POLM DEFB112 GFOD1 ABR PRSS1 EXOC8 NKAIN3 BRD2 C2orf42 PID1 NUP153 SPICE1 LY75 GRM7 SLC4A5 ZNF846 AVEN LMF2 HLA-G NHS RAE1 FAM81A CDS2 KCNMB4 SVOPL TP53 DNA2 LGR5 UNC13C NYAP2 DNAJB4 DUSP1 CDC42BPB FCGBP ABCB5 CCDC57 RNF220 CPNE5 EIF3J CEP63 CREBRF ZFAT TMCO4 NPC1 WASF2 CSMD3 PGM3 JADE1 MYBPHL GBF1 BMP1 DENND4C DNAH5 MSI2 CCDC186 PTEN STAC2 SULT4A1 TMEM215 NAV2 CELSR1 CNTNAP2 TENM2 CRYL1 PLCB1 PDIA3 EMILIN2 CSNK1G1 PLK1 DRICH1 MAPKAPK2 DAB2IP CAP2 NRG1 DNAH10 CCDC63 C4BPA SLC10A7 PRKN SEMA4A KIF13A ZIC3 MLLT3 KCNB2 PTPRC INSR STAU1 ARHGAP24 MBNL2 NMBR CNTN4 GOLGA6L6 DUOX2 CDYL LYPLA1 UBE2U LCP1 GLP2R UBAC2 LGSN ITIH5 IL1RAPL2 KCNJ12 FLI1 UIMC1 SAP30L TKTL1 AMY1B SLC30A4 AKR1D1 SMYD3 ZNF396 CDH7 LRFN5 NEGR1 SLC24A2 NAALAD2 SLC2A5 ANKRD17 RTTN LHX2 SLC20A2 ZBTB7C GRAMD2B BRIP1 RNFT1 DPP9 APOBEC3G CCDC171 DCAF1 MGA GRIP1 DYNC1LI2 RBM33 CDKL1 MMP16 RWDD2A PEX5L BAGE3 HIPK2 P3H2 CYYR1 ATE1 EGFL7 DEUP1 ADCY9 PRDM9 SLC18A2 AKAP1 KCNC2 SUSD1 MMS19 WDR82 ATF6B TMEM231 ENG SLC35F3 ADGRB3 TLN2 YDJC SETBP1 TMEM132C PTPRR DYNAP SLC16A7 NEDD9 DCANP1 MED15 TYRP1 PCDH1 DENND5B PRODH FRS2 DOK6 RSPO2 HAO2 ADGRL3 PRMT8 PIK3R4 RPS6KB1 EPHA6 COL11A1 PRKD3 SLC44A1 PNPLA8 IGFBP3 MBOAT1 MTR PPDPFL ADAMTS19 CSMD1 UACA MTMR2 SLC6A15 DDX43 YAF2 SUPT3H HECA SHANK3 SLCO4C1 TXNRD2 RAB14 FAM76B PALLD ARHGEF6 DCLK3 LPA WIPF3 BRSK2 PREX2 EFCAB5 VAT1L RANBP9 ZFP90 BIN2 FSTL5 ZNF521 ZC3H3 TNIK SEMA6D MSRB3 RPAP3 TBX1 PEAK3 CHST12 MED21 PLXNA4 NCF4 PI4KA EFR3B DKKL1 TNFRSF1B RNF121 SDK1 CDH18 OR8J1 PHACTR1 TNFRSF13C GLDN DLC1 PLG TRPA1 MAST1 PPP1R16B ARMC1 LCN15 GAPVD1 GSX2 EPS15L1 FMN1 STIM1 LRP1B CDKN2A RANBP17 CCDC60 OSR2 SQOR WRN ZBED4 SPAG17 EVA1B SCG3 AHCYL2 RIMS2 HMGXB4 SERPINA11 NNT CDH9 GPRC5D ANKRD6 RYR2 ADGRL2 FBXO15 SDK2 KLF9 ZNF426 RADIL CYTH1 CACNG2 ME2 MYEOV TOX3 RFTN2 KLF11 EMSY BSPH1 CEP55 ERC1 DMXL2 XKR3 TMEM135 ATXN1 EIF2S1 ZNF697 TARBP1 NES PDE6A TBC1D19 JPH1 SLAMF6 NCOA2 TBC1D17 GPC6 PRR5 SPN DNM3 ARFGEF2 TRAPPC2 TEF SEMA5A SHLD1 CEP164 ARSD FAM13A OR5AK2 CD109 PRTG LRTM2 SYT1 DENND2C TPTE SECISBP2L FRAS1 CCSER1 MYLIP PAPOLA PACRG GPC5 EMB DCC ABCC4 C1QTNF6 NOL4L CDH22 CPS1 BCKDHB PLEKHB2 SHBG SPINK13 SLC44A5 SPG21 LAMC2 CELF4 STXBP5L ZNF112 RBFOX2 RYR3 POC1A TRIM7 BCL2L13 PPP6R2 KDELR3 NOX3
Column: NIHMS362881-supplement-3.xlsx-TABLE_S8-Unnamed_15
Caption: the genomes of twenty-five metastatic melanomas and peripheral blood obtained from the same patients (**Supplementary Table S1**)

Paper: PMC3367798 (part 2 of 2)
